Paper: PMC9271922
Source: Rummagene, which extracts columns of genes from supplementary tables. Genes are given as human symbols even where the study used another organism, and not in the table's order.

Column: fmicb-13-948770.nxml--TLR_name
Caption: and TLR10, while intracellular TLRs include TLR3, TLR7, TLR8, TLR9, TLR11, TLR12, and TLR13 (**Table 1**)  Human and murine TLR classification and their natural ligandsTLR1TLR2TLR4TLR5TLR6TLR10TLR3TLR7TLR8TLR9TLR11TLR12TLR13
Genes (10): TLR1 TLR10 TLR2 TLR3 TLR4 TLR5 TLR6 TLR7 TLR8 TLR9
